Paper: PMC7767567
Source: Rummagene, which extracts columns of genes from supplementary tables. Genes are given as human symbols even where the study used another organism, and not in the table's order.

Column: MGG3-8-e1538-s001.docx-0-Gene
Caption: 7500 instrument (Applied Biosystems) employing specific primers synthesized by Macrogen Company, South Korea (Table **S1**)  Table S1  Click here for additional data file
Genes (5): NT5E, GAPDH, TCF7, ENTPD1, MAP3K1
